Paper: PMC8323712
Source: Rummagene, which extracts columns of genes from supplementary tables. Genes are given as human symbols even where the study used another organism, and not in the table's order.

Column: cir-144-353-s001.pdf-2-Unnamed_1; EMS128610-supplement-Supplemental_Methods_and_Figures.pdf-2-Unnamed_1
Genes (8): CADM1, CDK2AP1, IL24, KLF6, RECK, ST13, ST14, ST18

Column: cir-144-353-s002.xlsx-Table_of_Contents-Sheet; EMS128610-supplement-Supplemental_Tables.xlsx-Table_of_Contents-Sheet
Genes (14): CADM1, CD82, CDK2AP1, CRYBG1, DENND2B, IL24, KLF6, MMP11, RECK, SDCBP, ST13, ST14, ST18, ST7

Column: cir-144-353-s002.xlsx-ST15-Gene; EMS128610-supplement-Supplemental_Tables.xlsx-ST15-Gene
Genes (29): ABCG8, ANGPTL3, ANKDD1B, APOA5, APOC4, APOE, ATG4C, ATG4D, CETP, HNF1A, HPR, LIPC, MACO1, MAP1A, NLRC5, NUP50, PARP10, PCSK9, PLEC, RHCE, SMARCA4, SNX17, SP4, USP1, YIPF2, ZNF430, ZNF682, ZNF714, ZNF737

Column: cir-144-353-s002.xlsx-ST16-gene; EMS128610-supplement-Supplemental_Tables.xlsx-ST16-gene
Genes (12): ABCG5, ANGPTL3, ANGPTL8, APOA5, APOB, APOC3, CETP, HMGCR, LDLR, LPL, NPC1L1, PCSK9

Column: cir-144-353-s002.xlsx-ST17-exposure; EMS128610-supplement-Supplemental_Tables.xlsx-ST17-exposure
Genes (19): ABCG8, ANGPTL3, ANKDD1B, APOA5, APOC4, APOE, ATG4D, CETP, HPR, LIPC, MACO1, NLRC5, PCSK9, RHCE, SMARCA4, SNX17, SP4, USP1, YIPF2
